Paper: PMC5944039
Source: Rummagene, which extracts columns of genes from supplementary tables. Genes are given as human symbols even where the study used another organism, and not in the table's order.

Column: 40425_2018_344_MOESM1_ESM.xlsx-Table_S5-Table_S5_Over_representation_test_results_of_gene_ranks_for_gene_expresssion_clusters
Caption: existing de-identified specimens and associated clinical data for use in this study (Additional file **1**)  Table S1 Clinical characteristics of the melanoma cohort. Table S2 Survival analyses for studied biomarkers. Table S3 Comprehensive gene expression and mutational profile of melanoma cohort. Table S4 Over representation test results of categorical variables for gene expression clusters. Table S5 Over representation test results of gene ranks for gene expression clusters. Table S6 ORR for all biomarker groups studied. Table S7 Objective response rates for studied biomarkers. Table S8 Objective response counts for melanoma cohort. Table S9 ORR for training set response score groups. (XLSX 1378 kb)
Genes (374): MX1, MAGEC2, IRS1, CD163, NCR1, PSMB9, KLRB1, FASLG, ICOSLG, ICOS, TUBB, IFI44L, FCER1G, GRAP2, KLRD1, S100A9, BUB1, CD209, CD27, PTEN, TWIST1, KIR2DL1, LRP1, IL17F, CD3G, STAT5A, NTN3, TIGIT, VEGFA, IFNG, MMP2, LILRB1, SRGN, CD83, SNAI1, IFI35, PVR, TP63, IL2RB, TCF7, IL7R, CSF1R, CD33, STAT3, MYC, TOP2A, ISG15, CMKLR1, CX3CL1, TFRC, TGFB1, CIITA, TAP1, TRIM29, IGSF6, RB1, KLRF1, TNF, IL18, LRG1, IFI6, CD1C, CCR1, CD40, CD3E, MIF, C1QB, CD8B, IFI27, GZMH, TLR3, TLR9, CD69, FCGR3B, CD4, ALOX15B, ITK, FCGR1A, FOXO1, SH2D1A, SLAMF7, CCL18, IKZF2, DGAT2, TNFRSF9, CEACAM1, SAMHD1, ITGA1, NFKBIA, IFIT1, TLR7, IL10, EGFR, CEACAM8, CTAG1B, GADD45GIP1, MAGEA4, CD160, GNLY, ZBTB46, OAS1, PIK3CA, IL15, GAGE10, ADGRE5, CD14, IFITM2, IKZF1, JAML, SSX2, HIF1A, CD40LG, PECAM1, BATF, CD79A, LMNA, LY9, CXCR6, IL1A, IL4, CCR5, SELL, AIF1, CXCR2, CD44, PDCD1LG2, TDO2, TNFAIP8, CYBB, S100A8, EGR2, CD48, GZMK, TNFSF4, HGF, CD22, IL10RA, MAGEA3, C1QA, LAG3, CD37, BCL2L11, KREMEN1, TLR8, GATA3, KRT7, IKZF3, SH2D1B, TBP, CTLA4, FCGR2B, MAGEA1, IFNA17, MKI67, B3GAT1, PTGS2, IL12B, CXCR5, NFATC1, PTPRC, IGF1R, IL3RA, GPR18, CD8A, IDO2, STAT4, NCAM1, LYZ, LCK, BCL6, HERC6, IL2RA, PGF, KLF2, KLRG1, CTSS, IRF1, ZEB1, ID3, ITGB7, VCAM1, IL6, LST1, ICAM1, CCL5, LILRB2, NT5E, KRT5, PCLAF, CRTAM, NRP1, XAGE1B, CCR4, CIMAP2, BST2, PTK7, ZAP70, CD38, LAMP1, IRF9, SDHA, TBX21, OAS2, PYGL, IL23A, CD86, FUT4, FAS, PMEL, GBP1, SIT1, LCN2, CCR7, MAGEA10, FCGR3A, IKZF4, IL2RG, CCL20, IFNB1, CD63, ID2, CBLB, TNFSF13B, ITGAL, FYB1, PTPN7, ADORA2A, PDCD1, KLRK1, LAMP3, MAD2L1, NECTIN2, CD28, CCL4, NOTCH3, IL17A, CD47, PIK3CD, IFIH1, KIR2DL2, TNFSF9, CXCL10, EFNA4, CD274, EOMES, CD70, CD52, IFIT3, CDKN3, CD276, FOXP3, KIR2DL3, GUSB, CCL17, VTCN1, CD6, IL13, PTPN6, CXCL8, HMBS, TNFSF18, NKG7, CD2, EGR3, TNFRSF17, ITGAM, PRF1, MAGEA12, CD80, NCF1, CCL22, ABCF1, MAPK1, EIF2AK2, BRCA2, PTPRCAP, NCR3, CSF2RB, DMBT1, POU2AF1, ISG20, CD79B, IL22, CXCL1, JCHAIN, RPS6, MRC1, CD3D, IL12A, TAGAP, CLEC4C, MS4A1, STAT1, EBI3, CD244, BCL2, SNAI2, CD247, CD226, MELK, NOS2, CX3CR1, TYROBP, CXCL11, PRDM1, GAGE13, TNFSF10, TNFRSF4, CD74, BAGE, CCL2, IDO1, PTPN11, ITGAE, IFITM1, STAT6, IL2, CCNB2, GZMB, CCL3, BTLA, FOXM1, CD68, CDKN2A, IL7, AXL, VSIR, LAPTM5, TARP, MMP9, IL21, SKAP2, CD19, CXCR4, MPO, M6PR, CCR2, CORO1A, CCR6, OAS3, GZMA, CDK1, IRF4, CCL21, MADCAM1, RORC, TNFRSF18, AKT1, MLANA, MAPK14, G6PD, HAVCR2, MTOR, ITGB1, TNFRSF14, RIGI, ENTPD1, CA4, SLAMF8, BRCA1, FCRLA, ITGAX, CD1D, IFIT2, CD53, TNFSF14, CXCR3, CXCL13, CXCL9, CTAG2, ARG1, ITGB2, POLR2A, IL1B
